Source: Rummagene, which extracts columns of genes from supplementary tables. Genes are given as human symbols even where the study used another organism, and not in the table's order.

Genes (14): GRIA1 GRIA2 GRIA3 GRIA4 HTR1A HTR1B HTR2A HTR2B HTR2C HTR3A HTR3C HTR4 HTR6 HTR7
Column: v1.xml-Table_3-Unnamed_1

Paper: PMC3414647
